Source: Rummagene, which extracts columns of genes from supplementary tables. Genes are given as human symbols even where the study used another organism, and not in the table's order.

Genes (17): ADAMTS20, ABO, COL6A2, FNDC3B, GAS7, ALDH2, BCAS3, TMEM212, TM4SF20, FOXC1, ANGPT1, MAMDC2, SEPTIN8, CELF1, ABCA1, ANAPC1, WNT7B
Column: main.nxml-Table_5-Nearest_Gene

Genes (7): FNDC3B, IFI44, GAS7, ANAPC1, ALDH2, ABCA1, FOXC1
Column: mmc4.pdf-0-Nearest_Gene

Paper: PMC12206034
